Gene lists read by software from the paper's tables and supplementary files (Rummagene). Names were converted to human gene symbols, whatever the organism studied; row order is not kept.

Genes (262): MSI2, RBM39, MAN1A1, USP15, OLFML2A, NT5E, TSC22D4, MARCHF8, KLF7, HNRNPD, PPP1R16B, KBTBD8, SF1, HAUS3, SMCHD1, ARHGAP24, RNF125, ZC3HAV1, SLC37A3, SPON1, BAALC, RAB31, GNAQ, SOCS3, FHIP2A, SEMA6A, G0S2, HEMGN, BHLHE40, SERTAD1, NECAP2, HBS1L, MAFF, TRAK2, SPTAN1, TSPYL2, NET1, TNK2, JCHAIN, SIK1, MYO10, PPP1R15A, NECTIN2, RRAS2, H1-0, REL, SHANK3, STAM, IER5, RIN3, CYGB, YPEL5, CD99, VSIR, TMEM63A, CMTM7, LATS2, UBE2H, RAB11FIP1, STAT3, AGAP3, SOCS2, UBE2E3, CTDSPL, CELF2, RIPOR2, ID2, ST18, GREM1, PHTF2, TMC8, RUNX3, FAM13A, MDFIC, MKNK1, UPP1, TXNIP, TPM3, YOD1, LRRC8C, STX3, MUC4, ARRDC3, LPIN1, TIAM2, CA2, MACROH2A1, INPP5D, PDE4B, MAP3K8, DNAJB6, CYYR1, CSF3R, CEP85L, CTDSP2, TENT5C, CNN3, WDR1, DUSP5, TMEM70, CDKN2C, RBM14, ADGRF1, GYPC, USP53, BIN2, AGPS, DENND3, GRAP, MTURN, IL1RAP, BCLAF1, GADD45A, CREB5, FBXW7, WNT9A, CSRNP1, HHIP, GLIPR1, ADNP2, DENND4A, CD59, RNF10, NFKBIZ, CD302, STK4, AHCTF1, NIBAN1, SV2A, SERPINB9, RTN4, MCL1, RAPGEF3, JDP2, CPEB4, NFKBIA, CFP, CD200, DUSP6, PRKCH, SDK2, CD36, AHR, GRB10, CLEC2B, FKBP4, MXD1, HLA-DMA, SIAH2, CYLD, TIPARP, CDADC1, MMP28, DNAJC1, FRMD8, ZFAND5, AFF4, SLC2A3, TRA2A, ARPC5L, SEPTIN6, TTYH2, RUFY3, TASOR2, KLHL15, DDX3X, CDKN1A, STK17B, MBNL1, PELI1, ZFP36L2, RYK, ARID3B, S100Z, WHAMM, RAB1A, NBEAL2, CCNL1, GADD45B, JUND, CUL1, CYTIP, FLT1, SERPINB6, TP53INP1, UBE2D3, YES1, ASB13, DUSP26, RIPK2, ATXN1L, SOCS5, LYZ, LUZP1, KLF10, SAMSN1, TUBB2A, C1QTNF4, HLA-DQA1, PRDM2, NPDC1, BMPR1B, GBP5, RC3H2, CLK1, IREB2, SOCS1, CNST, MAP4K3, TTC39C, FGFR1OP2, LRRFIP1, IFITM1, NRXN3, RNF19A, KLF13, ARF6, REV3L, AUTS2, ICAM3, N4BP2L1, ALDH2, KMT2A, ITSN2, CREG1, PPP4R3B, MARCKS, STRAP, ARF1, NDFIP1, KIF16B, TP53INP2, ATF3, EIF1, RLIM, RNF103, HINT1, MGLL, CREBRF, CISH, FNIP1, RANBP2, CD55, CCNH, MLLT3, PCF11, KLF9, IRAK3, LST1, MXI1, ID1, CXCL8, SEC14L1, CA1, ANKRD28, PER1, TFEC, PSTPIP2, TLE4, PFKFB3, ETV6, PLXND1
Column: pone.0040934.s006.doc-0-Gene_Symbol
Caption: Tables S2 and **S3**  List of the up-regulated genes in IKZF1 -deleted B-ALL patients (p<0.05). (DOC)  Click here for additional data file

Genes (115): TNS3, CAPN3, ALDH18A1, PRAG1, CAMK2D, BID, NCF4, DYNLL1, CFAP298, MTCL1, FLI1, BACH2, SMARCC1, HNRNPA0, MIS18A, DPY19L3, PDIA6, MRFAP1L1, QRSL1, CCT5, HS6ST2, PGM2, BCL2, BCORL1, EEF1E1, NCOR2, UBE2V2, CWC27, MSH2, SLC35F2, PTGER4, UBLCP1, MAP3K1, C14orf119, VRK1, QDPR, PFDN6, SEPHS1, SUPT16H, MRPS31, RALA, SRSF7, ALDH6A1, DBN1, PPID, HMGB3, CTNNBL1, PLCG2, PPP2R5C, TCL1A, BDH2, PDE4A, PHYH, ERGIC1, FADS3, CUTC, RSRC1, ECHDC1, IGLL1, BAHCC1, CBX5, ZHX2, BLK, TSLIG3B, MAGEH1, HDHD5, PDHB, IFNLR1, SLC16A1, PLEKHA2, ZEB2, GON7, ARL11, VPS35, SAC3D1, NADK2, HENMT1, DHFR, CD22, LMNB1, EHD3, CDCA7, HDDC2, AHCYL1, BUB3, GINS3, MRPL13, VTA1, ZFX, MARCKSL1, P4HA2, ZFP36L1, GLT8D1, SORD, AEBP1, NREP, DAAM1, MRPL46, CCND3, FMNL2, AFF3, MSH6, EIF2S1, RASGRP1, CFAP97, TDP2, TBC1D4, CLTC, APOBEC3G, RASSF4, OPN3, YWHAB, MTHFD2, FAIM, BTK
Column: pone.0040934.s005.doc-0-Gene_Symbol
Caption: **Tables S2**  List of the down-regulated genes in IKZF1 -deleted B-ALL patients (p<0.05). (DOC)  Click here for additional data file

Paper: PMC3405023
